Source: Rummagene, which extracts columns of genes from supplementary tables. Genes are given as human symbols even where the study used another organism, and not in the table's order.

Genes (15): XKR6, CELF1, NR1H4, CLTA, RORB, SMN1, SEPHS2, DCHS2, FZD3, CDK8, RNH1, MPPED2, SLC9A2, GRHL2, ZNF875
Column: nihms-508746.nxml--Unnamed_3
Caption: at five of the 49 tested off-target sites (CLTA1-1-1, CLTA1-2-2, CLTA4-3-1, CLTA4-3-3, and CLTA4-4-8) (**Table 1**)  Cellular modification induced by Cas9:CLTA4 sgRNA33 human genomic DNA sequences were identified that were enriched in the Cas9:CLTA4 v2.1 sgRNA in vitro selections under enzyme-limiting or enzyme-excess conditions. Sites shown in red contain insertions or deletions (indels) that are consistent with significant Cas9:sgRNA-mediated modification in HEK293T cells. In vitro enrichment values for selections with Cas9:CLTA4 v1.0 sgRNA or Cas9:CLTA4 v2.1 sgRNA are shown for sequences with three or fewer mutations. Enrichment values were not calculated for sequences with four or more mutations due to low numbers of in vitro selection sequence counts. Modification frequencies (number of sequences with indels divided by total number of sequences) in HEK293T cells treated with Cas9 without sgRNA (“no sgRNA”), Cas9 with CLTA4 v1.0 sgRNA, or Cas9 with CLTA4 v2.1 sgRNA. P-values are listed for those sites that show significant modification in v1.0 sgRNA- or v2.1 sgRNA-treated cells compared to cells treated with Cas9 without sgRNA. P-values were calculated using a one-sided Fisher exact text. “Not tested (n.t.)” indicates that PCR of the genomic sequence failed to provide specific amplification productsgeneCLTACELF1BC073807MPPED2DCHS2NR1H4XKR6HKR1CDK8NOVGRHL2LINC00535RNH1FZD3SLC9A2SMA4SEPHS2RORB

Paper: PMC3782611
